Source: Rummagene, which extracts columns of genes from supplementary tables. Genes are given as human symbols even where the study used another organism, and not in the table's order.

Genes (1315): A1BG, A4GNT, ABAT, ABCA10, ABCA6, ABCA9, ABCB1, ABCC11, ABCD2, ABI3BP, ACAP1, ACKR1, ACP7, ACSM1, ACTL8, ACY3, ADA2, ADAM28, ADAM33, ADAMDEC1, ADAMTS15, ADCY8, ADGRB3, ADGRE1, ADGRG4, ADGRV1, ADH4, ADRA1B, AGR2, AGXT, AIM2, AIRE, AKR1B15, ALDH1A2, ALDH3B2, ALDH6A1, ALOX5AP, AMPD1, AMTN, ANGPTL1, ANGPTL6, ANKRD30A, ANKRD55, ANXA10, ANXA8, AOAH, AOX1, AP1M2, APBB1IP, APLN, APOA4, APOA5, APOBEC3A, APOBEC3C, APOBEC3D, APOBEC3G, APOBEC3H, APOC4, APOF, APOL1, APOL6, AQP9, ARHGAP15, ARHGAP20, ARHGAP30, ARHGAP9, ARHGEF38, ARL11, ARRDC5, ASB2, ASB5, ASIC4, ASIP, ASPA, ASPG, ATP13A4, ATP1A3, B3GALT2, BACH2, BATF2, BBOX1, BCAM, BCL11B, BCL2, BCO2, BDH1, BDKRB1, BEND4, BEX1, BHLHE22, BIN2, BIRC3, BLK, BMP7, BMPER, BMPR1B, BNIPL, BPIFA1, BPIFB4, BSND, BST2, BTK, BTLA, BTN3A2, BTN3A3, BTNL8, C10orf105, C10orf71, C11orf21, C16orf54, C19orf38, C1QB, C1QL2, C1QL4, C1R, C1S, C1orf162, C20orf141, C2orf15, C4BPA, C4orf50, CABP4, CACNG1, CADM3, CALHM3, CALHM6, CALY, CAMK2A, CAMK2B, CAMK4, CAMKV, CAPN3, CAPNS2, CARD11, CARD16, CARMIL2, CASKIN1, CASP1, CASP5, CASS4, CBY2, CC2D2B, CCDC158, CCDC170, CCDC177, CCDC42, CCDC83, CCKBR, CCL11, CCL13, CCL17, CCL19, CCL2, CCL21, CCL22, CCL23, CCL24, CCL3, CCL3L3, CCL4, CCL4L2, CCL5, CCL8, CCN4, CCNA1, CCR1, CCR2, CCR4, CCR5, CCR7, CCR8, CCR9, CD14, CD160, CD163, CD177, CD180, CD19, CD1B, CD1C, CD1D, CD1E, CD2, CD200R1, CD226, CD244, CD247, CD27, CD274, CD28, CD300C, CD300E, CD33, CD37, CD38, CD3D, CD3E, CD3G, CD40, CD40LG, CD48, CD5, CD52, CD53, CD5L, CD6, CD69, CD70, CD72, CD79A, CD80, CD84, CD8A, CD8B, CD96, CDCA7, CDH3, CDH8, CDHR1, CEACAM21, CEACAM3, CEACAM4, CEBPE, CELF2, CENPA, CERS3, CES5A, CETP, CFAP144, CFAP54, CFAP65, CFHR1, CFHR3, CFP, CFTR, CH25H, CHCT1, CHGA, CHI3L2, CHIA, CHRDL1, CHRDL2, CHRNA2, CHRNA7, CHRNB2, CHST4, CHST8, CIITA, CIMAP1B, CLDN18, CLDN6, CLEC10A, CLEC12A, CLEC12B, CLEC17A, CLEC1A, CLEC2B, CLEC2L, CLEC4C, CLEC4D, CLEC4E, CLEC4F, CLEC4G, CLEC4M, CLEC7A, CLEC9A, CLIC2, CLIC5, CLMP, CLNK, CLVS2, CMKLR1, CMPK2, CMTM4, CNDP1, CNGB1, CNR2, CNTNAP4, COL11A2, COL19A1, COL2A1, COL4A3, COL4A4, COL6A6, COX7B2, CP, CPA2, CPED1, CPN2, CR1, CR1L, CR2, CRABP1, CREB3L3, CRHBP, CRIPTO, CRTAC1, CRTAM, CRYBB1, CRYBG2, CSAG2, CSAG3, CSF2RB, CSF3, CSPG5, CST1, CST4, CST7, CT45A1, CT45A3, CT45A5, CTLA4, CTNND2, CTSS, CTSW, CXCL1, CXCL10, CXCL11, CXCL13, CXCL2, CXCL3, CXCL6, CXCL9, CXCR1, CXCR2, CXCR3, CXCR5, CXCR6, CXorf49B, CXorf65, CXorf66, CYBB, CYP11A1, CYP19A1, CYP2A6, CYP2A7, CYP2D6, CYP2D7, CYP2W1, CYP39A1, CYP4A11, CYP4F2, CYSLTR1, CYSLTR2, CYTIP, DAO, DAPP1, DBH, DCAF12L1, DCANP1, DCC, DCHS2, DCLK3, DCSTAMP, DDX60, DEPDC7, DHRS9, DIRAS1, DISP3, DKK1, DKK4, DLX1, DLX2, DLX6, DMRT2, DMRTA1, DNAAF3, DNAH5, DNAJC5B, DNASE1L3, DOCK10, DOCK2, DOK5, DPEP2, DPF3, DPP10, DPPA2, DPPA3, DPPA4, DPT, DPYS, DRD4, DSG3, DTHD1, DYNLT5, EBI3, EDDM3B, EDN1, EFHD1, EGR2, ELAPOR1, ELOVL3, ENTPD8, EOMES, EPHA8, EPS8L3, EPSTI1, ERICH3, ERICH4, ERMN, ERVFRD-1, ESPNL, ESR1, ESYT3, ETV7, EVC2, EVI2A, EVI2B, EXOC3L4, FABP6, FAIM2, FAM110C, FAM124A, FAM131C, FAM171A2, FASLG, FATE1, FBLL1, FBLN2, FBN3, FBP1, FBXO39, FBXO40, FBXW10B, FCAMR, FCAR, FCER2, FCGR1A, FCGR2B, FCGR2C, FCGR3A, FCGR3B, FCMR, FCN1, FCRL1, FCRL2, FCRL3, FCRL4, FCRL5, FCRL6, FEV, FGD2, FGF14, FGF7, FGFBP2, FGL1, FGL2, FMO2, FMO3, FOLR1, FOLR2, FOXF1, FOXF2, FOXP3, FOXQ1, FPR1, FPR2, FPR3, FRMD1, FRMPD4, FSD1, FUT9, FXYD2, FXYD7, FYB1, FYN, FZD9, GAB3, GABBR2, GABRA3, GABRG2, GABRP, GABRQ, GABRR2, GAL, GAPT, GAS1, GATA3, GBP1, GBP3, GBP4, GBP5, GBP6, GBP7, GCKR, GCSAM, GDA, GDF1, GDPD1, GFPT2, GFRA1, GFRA3, GIMAP1, GIMAP2, GIMAP4, GIMAP6, GIMAP7, GIMAP8, GJD3, GLI2, GLIPR1, GLOD5, GLP2R, GLYATL1, GNGT2, GP1BA, GP5, GPA33, GPR132, GPR141, GPR15, GPR156, GPR17, GPR171, GPR174, GPR18, GPR183, GPR25, GPR31, GPR34, GPR55, GPR65, GPR82, GPRC5A, GRAP2, GRAPL, GRHL3, GRIA2, GRIK4, GRIP2, GRM8, GSTA2, GTSF1L, GYPE, GZMA, GZMB, GZMH, GZMK, GZMM, HABP2, HACD4, HAMP, HAPLN3, HAPLN4, HAS1, HAS2, HBD, HCN1, HDAC9, HDC, HEATR9, HEMGN, HGF, HK3, HLA-DMA, HLA-DOA, HLA-DOB, HLA-DPA1, HLA-DQA1, HLA-DQB1, HLA-DRB1, HLA-DRB5, HLA-F, HLA-G, HMGCLL1, HMSD, HMX1, HORMAD1, HOXB13, HOXD10, HOXD11, HOXD4, HP, HPCAL4, HPDL, HPR, HS3ST3A1, HS3ST3B1, HS3ST5, HSD11B1, HSD17B13, HTR1D, HTR1E, HTR2B, HTR2C, HTRA4, ICOS, IDO1, IDO2, IFI16, IFI27, IFI44, IFI44L, IFI6, IFIT1, IFIT1B, IFIT2, IFIT3, IFIT5, IFITM1, IFNG, IFNL1, IFNL2, IGSF10, IGSF6, IKZF3, IL10, IL10RA, IL12B, IL12RB1, IL12RB2, IL15, IL16, IL17F, IL18, IL18R1, IL18RAP, IL1RAPL1, IL1RN, IL21, IL21R, IL24, IL26, IL2RA, IL2RB, IL2RG, IL32, IL33, IL33R, IL6, IL7, IL7R, INSRR, INSYN1, INSYN2B, INTS6L, IPCEF1, IQSEC3, IRAG2, IRF4, IRF8, IRGM, IRX6, ISG15, ISL2, ISX, ITGA2B, ITGA4, ITGAD, ITIH1, ITIH4, ITK, ITLN1, ITM2A, IZUMO1R, JAK3, JAKMIP1, JAKMIP2, JCHAIN, JPH4, KBTBD12, KBTBD8, KCNA3, KCNAB3, KCNC1, KCNC2, KCNG3, KCNH3, KCNH4, KCNIP1, KCNJ1, KCNJ10, KCNK15, KCNMA1, KCNN2, KCNQ4, KCNQ5, KCNU1, KCP, KCTD19, KEL, KIAA1755, KIF19, KIR2DL4, KIR2DS4, KIR3DL1, KISS1R, KLHDC7B, KLHL35, KLHL6, KLK2, KLK6, KLKB1, KLRB1, KLRC1, KLRC3, KLRC4, KLRD1, KLRF1, KLRK1, KMO, KRT1, KRT36, KRT39, KRT5, KRT6A, KRT81, KRT86, KRTAP3-1, KRTDAP, KSR2, KXD1, LAG3, LAMP3, LAT, LAX1, LBP, LCAT, LCK, LCN2, LCP2, LDLRAD1, LGALS2, LGALS4, LGALS9B, LHFPL7, LILRA1, LILRA3, LILRA4, LILRA5, LILRA6, LILRB1, LILRB2, LILRB4, LILRB5, LIN28B, LIX1, LMX1B, LPAR5, LRP2, LRP4, LRRC2, LRRC25, LRRC26, LRRC55, LRRC69, LRRIQ1, LRRK2, LRRTM2, LRTM2, LTA, LTF, LTK, LY6K, LY75, LY86, LY9, LYPD6B, MAGEA10, MAGEA6, MAGEB2, MAGEC3, MAL, MAP1LC3C, MAP4K1, MAPT, MARCO, MAS1L, MATN3, MC4R, MCF2, MEFV, MEI1, MELK, MEOX1, MEPE, MFAP4, MILR1, MISP, MKRN3, MLC1, MMP1, MMP3, MMP7, MNDA, MOXD1, MPEG1, MPO, MPP2, MPZ, MRC1, MRGPRX2, MROH7, MS4A1, MS4A4A, MS4A6A, MS4A8, MT1B, MTUS2, MUC15, MUC5B, MUSK, MX1, MX2, MYADML2, MYBPC2, MYEOV, MYO16, MYO1A, MYO1F, MYO3B, MYO7B, MYRIP, NALCN, NALF2, NANOS3, NCF1, NCKAP1L, NCOA7, NCR1, NCR3, NEK5, NELL1, NEXN, NFAM1, NFKBID, NHLH2, NIBAN3, NKAIN1, NKAPL, NKG7, NKX1-2, NLRC3, NLRC5, NLRP1, NLRP3, NME8, NMUR1, NOD2, NOSTRIN, NOVA1, NPAP1, NPHS1, NPL, NPTX1, NPY5R, NR4A3, NRG1, NRSN1, NRXN1, NSG1, NTRK3, NUGGC, NYAP2, OAS1, OAS2, OAS3, OASL, OCA2, OPCML, OPRD1, OR2H2, OR4N4, OR52N4, OR56B1, ORM1, ORM2, OTOF, P2RX1, P2RY10, P2RY12, P2RY13, PABPC1L2B, PADI2, PADI4, PAH, PAK3, PAPPA, PARP15, PARVG, PATL2, PAX2, PAX7, PBX4, PCBP3, PCDH8, PCDH9, PCP4, PDCD1LG2, PDE6G, PDX1, PDZK1IP1, PEAK3, PF4V1, PGA5, PGBDF, PGR, PI16, PIF1, PIGR, PIK3C2G, PIK3CD, PIK3CG, PIK3R5, PIP, PIPOX, PITX1, PKP1, PLA1A, PLA2G2D, PLA2G4A, PLA2G4D, PLAAT4, PLAC8, PLB1, PLCB2, PLCL2, PLD5, PLEK, PLEKHG7, PLPPR5, PLSCR1, PM20D1, PNCK, PNLIPRP3, PNMA3, PNOC, PODXL2, POM121L2, POMC, POU2AF2, POU2AF3, POU2F2, PPARGC1B, PPP1R14C, PPP1R16B, PPP3R2, PRAM1, PRAME, PRDM12, PRDM13, PRDM8, PRF1, PRG4, PRKCB, PRKCG, PRKCQ, PRLHR, PROK2, PROKR2, PRR15, PRRX2, PRSS8, PSMB8, PSMB9, PSTPIP1, PTAFR, PTGDR, PTGDS, PTGER2, PTGIR, PTGS2, PTPN22, PTPN7, PTPRC, PTPRCAP, PTPRN, PTPRO, PTPRQ, PTPRT, PVALB, PVRIG, PYHIN1, PZP, QRFPR, RALYL, RARRES1, RASAL1, RASAL3, RASGRP1, RASGRP4, RASL11B, RASSF10, RBFOX1, RBP5, RCSD1, RCVRN, RDH16, REC8, RFPL4A, RFX6, RGL4, RGPD8, RGR, RGS11, RGS18, RGS20, RHEX, RIPK3, RIPOR2, RIPOR3, RNASE13, RNASE2, RND2, RNF112, RNF152, RNF175, RNF212, ROBO2, ROPN1B, RPH3A, RPRM, RSAD2, RSPO1, RSPO3, RTP3, RTP4, RTP5, RUBCNL, RUFY4, RUNDC3A, RUNX3, RXFP1, RXRG, S100A12, S100A7, S100Z, S1PR4, SAA1, SAA2, SAA4, SACK1B, SAGE1, SAMD11, SAMD3, SAMD9, SAMD9L, SAMSN1, SASH3, SCARA5, SCGB1D2, SCIMP, SCML4, SCN11A, SCN7A, SCNN1A, SCTR, SCUBE1, SDS, SELE, SELL, SELP, SELPLG, SEMA3D, SEMA6D, SERPINA11, SERPING1, SEZ6, SH2D1A, SH2D1B, SHD, SHROOM3, SIGLEC1, SIGLEC10, SIGLEC11, SIGLEC14, SIGLEC5, SIGLEC6, SIGLEC7, SIGLEC8, SIGLEC9, SIM1, SIRPB2, SIRPG, SIT1, SIX2, SKAP1, SLA, SLA2, SLAMF1, SLAMF6, SLAMF7, SLC12A3, SLC13A5, SLC15A3, SLC17A3, SLC19A3, SLC1A6, SLC22A16, SLC23A3, SLC24A4, SLC25A53, SLC27A2, SLC28A1, SLC30A8, SLC39A2, SLC44A5, SLC4A9, SLC52A1, SLC6A12, SLC6A15, SLC6A16, SLC7A4, SLC8A1, SLC8A2, SLC9A4, SLCO1B3-SLCO1B7, SLCO2B1, SLFN12L, SLFN14, SLITRK6, SLPI, SMR3B, SMTNL1, SNX20, SOCS1, SORCS1, SORCS3, SOX3, SP140, SPATA17, SPATA21, SPATA46, SPATA6L, SPATS1, SPDEF, SPIC, SPINK2, SPINK5, SPINK8, SPINT3, SPMIP8, SPN, SPNS3, SPSB4, SPTA1, SRRM3, SRRM4, SRSF12, SSTR3, SSTR5, SSX4, ST8SIA1, ST8SIA3, ST8SIA4, STAC, STAG3, STAP1, STAT4, STEAP4, STK33, STMN2, STX11, SUCNR1, SULT1C2, SVOPL, SYCN, SYT10, SYT8, SYTL5, TAC3, TACR1, TAF7L, TAGAP, TARP, TASL, TBC1D10C, TBX21, TBX4, TCF21, TCL1A, TDRD10, TEKT2, TESPA1, TEX15, TEX26, TFEC, TFF3, THEMIS, THEMIS2, TIFAB, TIGIT, TIPE2, TKTL1, TLE6, TLL1, TLR1, TLR10, TLR2, TLR3, TLR4, TLR6, TLR7, TLR8, TLX3, TMC8, TMEM119, TMEM145, TMEM171, TMEM196, TMEM213, TMEM26, TMEM270, TMEM273, TMEM71, TMEM92, TMIGD2, TMPRSS7, TNF, TNFRSF13B, TNFRSF13C, TNFRSF17, TNFRSF8, TNFSF13B, TNFSF14, TNFSF18, TNFSF8, TNIP3, TNMD, TNNC1, TNNT1, TNNT2, TNNT3, TNR, TPRG1, TPSG1, TRAF3IP3, TRANK1, TRAPPC3L, TRAT1, TREML2, TRH, TRIM10, TRIM17, TRIM22, TRIM34, TRIM54, TRIM55, TRIM61, TRIM69, TRPM8, TRPV3, TSGA10IP, TSHR, TSPAN32, TTBK1, TTC24, TUBA3C, TUBA3E, TVP23A, TXK, TYMP, UBA7, UBASH3A, UBE2C, UBE2L6, UBL4B, UBQLNL, UBXN10, UCHL1, UCN3, UGT2B10, UGT2B4, UGT2B7, UGT8, UNC45B, UNC5D, UPB1, USH1C, VAV1, VAX1, VCX3A, VEPH1, VGLL3, VIL1, VIP, VNN2, VSIG2, VSIG4, VSTM1, VSTM2L, WAS, WDFY4, WDR64, WIPF3, WNT1, WNT10A, WNT2, WSCD2, XAF1, XAGE1B, XCL2, XCR1, XIRP1, XIRP2, XPNPEP2, ZAP70, ZBED2, ZBP1, ZC3H12D, ZCCHC18, ZDHHC19, ZEB2, ZFP42, ZIC1, ZIC5, ZMYND12, ZMYND15, ZNF280A, ZNF334, ZNF366, ZNF683, ZNF695, ZNF80, ZNF831
Column: mmc5.xlsx-PRAD_LIHC_BRCA-data_PRAD_LIHC_BRCA

Paper: PMC11646784
